Paper: PMC4636027
Source: Rummagene, which extracts columns of genes from supplementary tables. Genes are given as human symbols even where the study used another organism, and not in the table's order.

Column: v1.xml-Table_1-Gene
Genes (9): GAPDH, ITGA1, ITGA2, ITGA5, ITGA6, ITGA8, ITGAV, ITGB1, ITGB3
